Paper: PMC13394737
Gene lists read by software from the paper's tables and supplementary files (Rummagene). Names were converted to human gene symbols, whatever the organism studied; row order is not kept.

Column: CAS-9999-0-s004.xlsx-Table_S4-Table_S4_Marker_genes_of_all_cells_for_Figure_2C; CAS-117-2586-s011.xlsx-Table_S4-Table_S4_Marker_genes_of_all_cells_for_Figure_2C
Genes (48): XBP1 DEFB1 IGFBP7 KRT8 LRAT KRT6B AZGP1 KRT5 SCGB1D2 STAC2 PROM1 KIT ID1 CD79A SOX10 TRAT1 COL6A2 ACTA2 OPRPN FOXA1 COL6A3 SCGB2A2 COL17A1 CALD1 COL1A1 FCRL1 VIM COL1A2 MLPH CD40LG POSTN GABRP LAIR2 CREB3L4 DCN EFHD1 IRX1 TAGLN KRT14 CCL19 KRT18 VCAN TSPAN13 ATP1B2 LTB MS4A1 TP63 SPINT2

Column: CAS-9999-0-s004.xlsx-Table_S5-Table_S5_Marker_genes_of_the_cancer-dominant_spots_in_Cluster_4_compared_with_the_cancer-dominant_spots_in_the_other_clusters; CAS-117-2586-s011.xlsx-Table_S5-Table_S5_Marker_genes_of_the_cancer-dominant_spots_in_Cluster_4_compared_with_the_cancer-dominant_spots_in_the_other_clusters
Genes (28): FMO2 LCN2 CRISP3 TDO2 SOX11 HGD PLA2G2A SOD3 ANGPTL4 SPINK8 ACSL1 S100A9 SDR16C5 GABRE ENPP3 GLYATL2 TDRD9 NANOS1 CHST1 AQP3 KYNU AKR1C1 ACE2 SLPI SLC19A2 KMO S100A8 PI3

Column: CAS-9999-0-s004.xlsx-Table_S6-Table_S6_Upregulated_genes_in_C-ILC_cancer-dominant_spots_compared_with_P-ILC_cancer-dominant_spots; CAS-117-2586-s011.xlsx-Table_S6-Table_S6_Upregulated_genes_in_C-ILC_cancer-dominant_spots_compared_with_P-ILC_cancer-dominant_spots
Genes (43): SREBF1 LGALS3 ATP1B1 S100A16 LY6E TFF1 C1orf21 EFHD1 ARPC5 TSTD1 NME2 MUC1 FASN RPS3 ID1 COL5A2 NDUFC2 SFRP2 APOC1 COL3A1 AGR2 PDCD4 TSKU JTB MDK TFF3 EVA1B CST3 S100A13 SLC39A6 LUM S100A11 MGP POLR2L AZGP1 SNRPE MYL12A NENF TMSB4X LGALS3BP KRT8 ALOX15B COMMD6

Column: CAS-9999-0-s004.xlsx-Table_S7-Table_S7_Upregulated_genes_in_P-ILC_cancer-dominant_spots_compared_with_C-ILC_cancer-dominant_spots; CAS-117-2586-s011.xlsx-Table_S7-Table_S7_Upregulated_genes_in_P-ILC_cancer-dominant_spots_compared_with_C-ILC_cancer-dominant_spots
Genes (67): ATP6V1G1 TECR CCND1 PSMA7 DHCR24 IGF1R HSP90AB1 MKNK2 GLYATL2 SQSTM1 NR2F6 SOD1 HSP90AA1 HSPA1A ID1 SERHL2 SLC2A4RG PRDX1 ASPH ATP6V0C FLNB PTMS NDUFB9 CRIP1 RHOB HSPB1 TMED9 TSPAN1 TFAP2A SDC4 MARCKS NDFIP1 ZNF703 MRPS30 GFRA1 FKBP4 GPX4 DCPH1 CXCL14 DDR1 STMN1 VAV3 PTPRF BSG CANX TMEM59 CLU CDK2AP2 LTF CPB1 CRIP2 POLD4 PDIA3 IGFBP5 HSPA9 PGRMC1 SLPI GATA3 DYNLRB1 PGK1 MUCL1 BMPR1B APOD SOD3 RACK1 PPP1CA CCDC74A

Column: CAS-9999-0-s004.xlsx-Table_S8-Table_S8_Upregulated_genes_in_C-ILC_stroma-dominant_spots_compared_with_P-ILC_stroma-dominant_spots; CAS-117-2586-s011.xlsx-Table_S8-Table_S8_Upregulated_genes_in_C-ILC_stroma-dominant_spots_compared_with_P-ILC_stroma-dominant_spots
Genes (54): PDZK1 CLIC6 WFDC2 PMVK MYH11 S100A14 SEMA3B MT1X SCGB3A1 MRPL24 SLC30A1 ZBTB16 PLEKHH3 SERPINA1 MUC1 ASS1 DES IFITM10 CST1 TFPI2 CILP SCGB2A2 HSD17B1 KRT17 MUSTN1 FASN MT1M GREB1 CITED4 S100A1 DEPP1 NENF TFF3 C11orf96 ALOX15B DCXR TTC39A FMOD PPP1R14A KCNK15 LRG1 PGR ID1 SRARP TSTD1 MUC6 ARF5 DPM3 LTBP4 LMOD1 TFF1 SLC7A2 AGRN CALML3

Column: CAS-9999-0-s004.xlsx-Table_S9-Table_S9_Upregulated_genes_in_P-ILC_stroma-dominant_spots_compared_with_C-ILC_stroma-dominant_spots; CAS-117-2586-s011.xlsx-Table_S9-Table_S9_Upregulated_genes_in_P-ILC_stroma-dominant_spots_compared_with_C-ILC_stroma-dominant_spots
Genes (46): SLC12A2 DUSP1 MS4A7 TRPS1 MAFB CKAP4 CCN1 LYZ CDK2AP2 CHI3L1 ZMYND8 CD109 S100A8 CRISP3 KLF6 KAT6B ASPH C19orf33 GREM1 S100A9 CYP4Z1 HIF1A CPB1 NUCB2 PTGDS CYP1B1 PPFIBP1 GLYATL2 DCPH1 ABHD2 PDPN FOS DCAF10 GFRA1 BMPR1B DUSP6 BASP1 EGR1 ARL4C MRPS30 CCDC74A TNC ACKR1 DNAJA1 ID1 TFAP2A
